Paper: PMC8252845 (part 16 of 57)
Gene lists read by software from the paper's tables and supplementary files (Rummagene). Names were converted to human gene symbols, whatever the organism studied; row order is not kept.

Column: mmc5.xlsx-TotalGO-Unnamed_76
Caption: Multimedia component 5
Genes (593): YY1, EP300, ICOSLG, KDR, TAB3, WNT1, SLC11A2, MTHFR, FGF7, H2AX, PTCH1, IL10, RAB23, IL12A, RUNX2, TRAF2, ERBB2, APOC3, TCL1A, CEP41, MAPK8, EPHA2, NF1, NFATC3, CBX4, SH3GL2, RNF43, BRAP, CD274, SHC1, TNFRSF11A, SIVA1, TLR7, COL5A2, GREM1, AKT3, CCNT1, CD226, HSPA1B, BMPR1B, MAP3K8, SPI1, ARHGEF2, CLTC, CDKN1B, TLR4, BAX, STMN1, MECOM, LLGL1, ATXN1, RASA1, THBS1, FGG, SIX2, PIK3C2A, NMI, RELA, PIK3R1, IRAK1, STOML2, TIMP2, CCDC88A, ACLY, ARPC5, COMMD1, RAPGEF2, NR4A2, PGR, BMPR2, ADCY6, RET, MCC, BCAR1, ATAD2, RTN4, EED, DNAJC27, YOD1, CDKN2B, BRCA2, JUND, PDE4B, SMAD7, NBN, CCR6, CDK4, KMT5A, RNF2, BCL6, CBLB, NFKBIB, EGF, SYCP1, LAMTOR5, SPARC, PATZ1, TCF3, CCNB1, LOXL4, GCSAM, CCR1, TRAF4, S1PR1, ANGPTL4, WNT3A, DKK2, TNFSF11, OXTR, EZH2, PTGS2, DRD1, SPHK1, GSK3B, SRSF1, SLC6A4, HPGD, FGFR1, HIPK1, BMP2, DHX40, TNFRSF10B, GJA1, KCMF1, TNFAIP3, CARM1, PLK1, ACSL4, RORC, CYP2J2, FOXO1, CTNNB1, CBL, TNFSF10, GAPDH, CDK1, BBC3, COPS8, ACVR1C, MMP14, SERPINB9, BCL9, SOCS4, TRIM32, TNFSF13B, CNR1, SEC24D, LAMC2, SKI, CTNNBIP1, VEGFC, PADI2, MSH6, NCAN, FGFR3, SPRED1, NFKB1, TRAF6, FADD, PITX1, HNRNPU, VAV3, MUC1, EGFR, REST, FZD5, DOCK4, SP1, VMP1, BTRC, HES1, DEFB1, IGF2BP1, MAP2K1, SOCS2, CCN1, OSTF1, MAP3K10, WNT10A, SRCIN1, PDCD4, CHD4, BASP1, ALDH5A1, EGR2, ILK, ESR2, PIK3R3, JAG1, LATS2, HPSE, STAT3, GCM1, BRPF3, RAC1, SEMA4D, IFT88, CARD11, ACVR1B, TGFBR1, GRB2, COPS6, MSH2, ANGPTL1, FOXN3, HNRNPA1, TF, VIM, G6PC1, SAMHD1, OSBPL6, TGFB3, TRIM8, EFNA3, BNIP3, PIK3R2, IRF1, LGALS9, LEFTY2, FMR1, CHD9, FCGR2B, ATF4, PKN2, PKD1, UHRF1, PPM1A, IFNAR1, ARID2, GPR85, HOXC13, STIM1, MAPK14, YAP1, DNMT3A, IGF1, AKT1, HNF4A, NEDD4L, JPH2, PDGFB, HOXB5, TLR2, RBL1, FGFR2, VEGFA, HNRNPD, GOLT1A, SPRY4, TSHZ3, E2F3, CSF1R, GLUL, SERPINI1, CAV1, CRIM1, NTF3, INPP5F, GLI1, STX1A, WNT7A, NLRC5, EPAS1, TFRC, ERCC2, PPARA, TNFSF13, CXCR2, IQGAP1, CCND2, GSTP1, TICAM2, CDKN2C, COL1A2, LIF, LZTS1, LDLR, USF2, DNM1L, PTPN9, HMGB1, BECN1, ROBO1, ZAP70, P2RX5, BCL2, LEF1, FANCA, RERE, FGB, AGTR1, NFIB, RASAL2, SRF, MITF, STC2, SIRPA, TACC3, RDX, PRKAA1, SFRP2, RAB5B, SMARCC1, CLOCK, TBK1, PRKDC, NEO1, ABL1, ESRRA, PRKAB1, GRB10, SNCA, AKT2, IL18, AMOT, TREM2, XRCC2, TIA1, POU5F1, CEBPB, PRDX3, MAD2L1, ROS1, ATF6, FRZB, MEOX2, FSTL1, RAF1, DPYD, FOXO4, CXCL10, PPP2R2A, KRAS, IL1B, INSIG1, ARID1A, TSPAN14, FOXC1, TSG101, HSPG2, GLI3, PAK1, ITGB1, NARS1, TNF, SSX2IP, PDGFRB, ENG, CASP3, SRC, IL6, OTUD7B, UBQLN1, UBE2A, CD93, GATA6, BMP7, SIAH1, MET, CDC25A, HTR1B, MRPS27, ASF1B, TUSC2, MDM2, PTPRD, GRIA2, DAPK1, RPTOR, C1QTNF9, APP, MLH1, TAF5L, KDM3A, PIAS1, FBXW7, DMD, MYC, CARD10, ID2, MAPK3, FAS, NRF1, TP53, TRIM68, TICAM1, RAD23B, TSPYL2, KLF15, CDK2, ITGB3, ULBP2, ADAMTS9, ARNT, IRS1, PTEN, NCSTN, IL12RB2, IMPA1, PBX2, ARID4B, STAT1, NANOG, PICALM, FZD6, CD82, FOXA1, SUZ12, GDNF, ROCK1, ACVR1, PPARGC1A, SCARB1, CKB, DKK3, CTCF, AXL, TCF4, CREB1, ATG5, MDM4, BCL2L1, RORA, POU4F2, TBC1D9, HOXA9, YES1, PAK4, TGFB2, RAP2A, MEF2C, APOE, GATA3, RPS7, FASLG, PCNA, TERT, NOTCH3, TFPI2, MYCN, CD44, BCL2L11, NAIP, SDC4, UBE2I, CACNB3, MTA2, XRCC5, RBL2, ATR, DVL1, FOXO3, ITCH, GPC3, TP63, ATM, SYT1, CD1C, FAF1, PPARG, COPS5, REV1, GPD1L, NTN4, IRS2, ZIC3, TNFSF12, SMAD3, PRKCE, NAMPT, PIK3CA, FGF2, VAMP2, MAGEA3, TXNIP, TGFBR2, DLL1, MMP7, LRP1, ATG4C, KLF4, CYP7A1, DLL4, CLU, GRSF1, CDH1, NOS3, SOD1, CXCL12, ARL2, MYLK, SOCS6, TET1, MT-CO2, MYB, JUN, IGF1R, NR3C1, ETV1, PROX1, SMO, ARF4, ATF3, CASP8AP2, BTK, TP53INP1, FOS, STK40, ULK1, RHEB, CDC27, PRKCD, JAK2, CDKN1A, AGO4, PHLPP1, RHOB, MAGI2, CXCL8, CADM1, BCL10, JADE1, SMURF1, ITGB8, ARL6IP5, PAM, TGM2, SOX4, NOD2, MECP2, MEIS1, LAMP1, ADAM12, APAF1, SATB1, ANXA1, ANAPC1, FGA, SLC6A3, YWHAG, TWIST1, SDC1, RRAS2, NCOR1, QKI, CCNA2, MTOR, MAPK7, ITGA11, VHL, ACTR2, TMEM64, CERS2, PSME3, ILF2, ANXA2, NTRK3, NCOA3, RAB5A, RHOA, RAB27A, EGLN1, REL, CDH2, KLF2, ANAPC16, COTL1, EIF2S3, CAB39, MEF2D, MAPK9, LRP6, ABCG2, SIRT7, NOTCH1, NPC1, EIF4E, SNAP25, BNIP2, IKBKE, CHEK1, RND3, FXN, SLC39A8, PPIF, NABP1, HDAC6, NRP2, HK2, RHOC, CASP8, ICAM1, EIF2S1

Column: mmc5.xlsx-TotalGO-Unnamed_77
Caption: Multimedia component 5
Genes (594): TTK, LATS2, MAP2K3, TNKS2, CLCN3, HTR2C, BCL9, RAD50, HSPA4, ERBB4, IMPDH1, TP53, GLI3, BMP2, CDK2, LRIG1, STC2, NOX4, ARNT, TNFRSF10B, JARID2, IKBKB, PIK3CA, MCAM, LAMC1, DMAC2L, NF1, BECN1, SMN1, VAMP2, CASP8, YWHAG, PIK3CD, MRPS27, KAT2B, PEA15, NDST1, DERL1, TRAF6, MICA, PURA, AGPAT2, ATR, IL6R, RHOA, ETS2, RAB13, PKD2, GATA3, MAPK14, LLGL1, S100A9, MAP3K14, IRF7, MEN1, TET3, DLL1, CD274, CTCF, ENG, PIKFYVE, ASF1B, BMF, PAM, TP73, UBE2N, MECOM, GJA1, EDN1, PPM1D, MMP14, PPARG, RBL2, PATZ1, ERBB2, ATG5, HMGA1, CD8A, NAMPT, TNFAIP3, WASF3, CD24, TLR3, GAPDH, MAP2K1, SPAG9, ROBO1, CDH5, ITGB1, VAV3, ABL1, FZD7, MFN2, VEGFA, SMARCC1, NANOG, RXRA, CSF1, RECK, GATA6, GSK3B, ILK, PRDX6, CAV1, PPP2R5E, PTX3, SDCBP, CDK6, HAS2, SNAI1, HSPA1B, JAK2, HBP1, NTRK3, PRKD1, AR, VHL, CREB1, CLTC, SLC1A1, MAP3K8, SOD2, RGS5, RPS7, LIF, MARF1, CENPF, WNK1, TICAM1, BMP6, MMP16, DHFR, FGB, FLOT2, ESR1, MEF2C, MAD2L1, DAXX, AHR, WNT7A, PIK3CG, RAX, LTF, HPGD, CDKN1B, GSTP1, SLC22A3, COL4A1, MASTL, NKX3-1, DNMT3A, PDCD4, DTL, CACNA1C, PDGFRB, PPP1CC, HRAS, CPEB4, CDH1, CCL5, PICALM, PRKCB, RAD51, COL3A1, EGLN3, IL11, BID, SELE, SLC31A1, FOS, POLD1, ACLY, TGFB2, CXCL12, ABCB11, SOX6, FCGR2B, MYO1D, CYP19A1, ATAD2, NOTCH1, EXOSC2, NOD2, RHOB, PAK1, SPHK1, SDC1, UBQLN1, EEF2K, LPL, GRIA2, MGMT, KLF4, SKI, RASGRP1, IL12A, PDGFA, IRF4, NRAS, GCSAM, DHX40, ARPC5, CYP2J2, KIF26B, HOXC13, CLU, CD44, DAPK2, MMP24, TERF1, TFPI, S100A8, ACTG1, TLE4, HNRNPK, RAB5A, TNFSF11, ELAVL1, PRKCE, MSH6, BCL2L2, CADM1, SMAD4, AMFR, LIMK1, S1PR1, COTL1, ACSL4, IRF1, MT-CO2, CXCR4, RAB11FIP1, WNT3A, CCND1, SOX9, MTOR, PRKAB1, FOXP3, HUWE1, ICAM1, STK11, RNF43, TLR7, KLF2, NFKB1, SPI1, NBN, SAMHD1, PPP2R2A, NEDD4L, POLE3, MAFB, PAX6, MAP4K4, GPC3, RAB5B, ZFP36, ABL2, FMR1, SOCS3, CHD4, POU4F2, PTGER4, TGIF2, DEDD, NCSTN, PHLPP1, RAB10, RELA, JAK3, JUN, PLAG1, IGF2BP3, NCOR2, CDK19, RAB14, ACTR2, NOTCH2, YWHAZ, CCNE1, FBXW7, CXCL8, DUSP1, MAPK9, BUB1, CHEK1, MYADM, TSEN15, SYT1, SIRT2, NR0B1, STIM1, CDKN1A, FGFR2, SMO, MAGI2, NR4A2, NMI, IL13, ACVR1B, FOXF2, MMP9, FOXO3, APOB, LAMC2, NPNT, ITPR1, DUSP10, RAB1A, IL34, FGG, TET1, SIX2, MITF, ANGPTL4, CCN2, MECP2, GCFC2, PDLIM7, TLR4, UBE2I, DAPK1, LRP6, CYP2C8, IL10, HSPA8, CCR6, JUND, TRIM32, RORA, TNFRSF12A, CD68, PPARA, STAT3, TAF5L, RNASEL, REST, ABCC2, MSH3, SLC11A2, PDGFC, EFNA3, ATG7, USF2, MEF2D, JUNB, EGF, BCL2L10, BRPF3, PSAP, RDX, OLR1, CBR4, TSG101, CRIM1, CASR, AXL, NCAN, IL4, PEBP1, PLK1, IDH1, NLRC5, SMAD2, CBX4, HNRNPA1, NABP1, ARID1A, SHC1, RUNX3, SYK, CDK1, TIMP2, EGR2, MYD88, RPS6KB1, FADD, DRD1, TFRC, E2F1, SCARB1, GCM1, TRAK1, KLF13, TPM1, PRKACB, UBR5, FOSL1, IFT88, EIF2S3, MSH2, RAF1, APP, EPHA2, P2RX5, GRSF1, MAP3K7, DKK1, BCL2, CASP8AP2, MDM2, CDK16, FURIN, TWF1, AURKB, SNAI2, SLC6A3, IGF1, ITCH, TBXA2R, MAPK3, IQGAP1, MPL, IRS1, MYC, TIAM1, PIAS3, RASSF1, NID1, VLDLR, RPTOR, GDNF, TICAM2, POLR1H, PRKDC, CCNA2, TBC1D2, BSG, RHO, ECHS1, FZD5, REV1, NCOA1, SSX2IP, SEMA4D, TRAF4, PAK2, CBLB, LEFTY1, CHUK, FAF1, KCMF1, ZEB1, FOXA1, KDR, OXTR, SSRP1, STK40, RAB1B, AKT1, PRDX1, CERS2, PPIF, CASP3, PMEPA1, RUNX1, ITGA5, GDF5, GPNMB, PCBP2, PROX1, RAP2A, RNF2, BMP7, PTPRO, POR, TBK1, TCF7L1, KRAS, CCNB1, SREBF1, MLEC, THBS1, SNAP25, RBBP8, FGFR3, NPC1, FGF2, SERPINE1, EI24, GPM6B, NLK, SNAI3, HOXB7, SMAD3, GFRA3, PSMG1, MEIS1, BRCA1, FOXG1, ANG, CDC42, CNR1, FRZB, ARID3A, TGFBR1, CDH2, ATM, IL18, SERPINB5, SRF, RAD21, PPM1A, DVL1, DMD, PXDN, TRAF2, PTGS2, ALK, MYCN, VEGFC, HNF4A, TGFBR2, VPS4B, PTEN, HDAC6, EIF2S1, NKD1, HDAC4, SPP1, MUC1, PTK2, APOE, CD40, ERCC8, RB1, GRB2, PPARGC1A, CARM1, BCL2L1, L1CAM, FASLG, HES1, HECW2, MAP3K10, NR1H4, PRKCD, NOS3, PON1, COPS5, RET, ABCA1, FGF8, SNCA, SOD1, EGFR, SRC, CCL7, HMGB2, ATP5F1B, CEMIP, ERBB3, BMPR2, SKP2, NR2E1, PKD1, RARB, LRP1, MCC, IGF2, ADAM9, PDGFRA, PIK3R3, HMGCR, RBBP4, SMAD7, STK4, FGFR1, HMGB1, PSMD9, CTNNB1, NOTCH3, TOB2, HADHB, CXCL5, IFI27, PTK2B, BNIP3, BAX, FBN1, BBC3, SPARC, UHRF1, MAPK7, PLAUR, PBX1, RAB24, DNM1L, RCOR1, MYH2, SFRP2, RRAS2, HOXB8, PTPN2

Column: mmc5.xlsx-TotalGO-Unnamed_78
Caption: Multimedia component 5
Genes (573): SLC6A4, DNAJC27, NBN, STK11, STAT3, PRKAA1, PAK2, XRCC5, DDR1, HNRNPD, SUZ12, TRAF6, RXRA, TFPI, ING1, ITCH, SOX2, CDH1, KIDINS220, ERBB4, TLR4, THRB, CSF1, MAPK14, NASP, FYRD1, SSX2IP, LGR4, APP, RAB10, DDIT4, TGFBR1, FMR1, PKIA, KLB, PIK3R1, TAF10, SSRP1, TNFAIP3, SRR, ANAPC16, FOS, NFIB, PDGFRB, SHC1, SMAD1, CXCL10, FOSL1, CD40, KLF11, DUSP10, GPD1L, HDAC6, UBE2C, HDAC1, CSF1R, CXCL2, MSH2, GLI3, YWHAG, MMP9, ACVR1C, LRP1, KIT, NOX4, CISH, LDLR, PDLIM7, RORA, LGALS9, TEX261, SMAD7, ICOSLG, EIF2S3, REV1, CARM1, ITGB3, TFPI2, GSK3B, ING4, PPARGC1A, CDH2, FGF7, NPC1, REST, RAD21, NOTCH2, FXN, RAB11FIP1, DKK1, HSPA1B, PIAS1, ZAP70, CDK2AP1, PON1, NOTCH1, COL1A1, KRT5, MSH3, BACH1, NR4A2, PTEN, TNFRSF10B, PSAP, SOD1, RASGRP1, TRIM68, AR, ABCA1, IRS1, PIKFYVE, ERCC2, GREM1, DGUOK, TERT, CAV1, PHLPP1, CEBPB, FGF2, PTK2B, ARF4, ARNT, ATF3, MEF2C, HSF2, PRKDC, IFNAR1, KLF4, NR1H3, SIRT6, SYK, ACSL4, CADM1, DHX40, KIF23, NEDD4L, BCL2, TLR2, DAXX, RAP1B, SMO, SMARCA4, CHUK, NODAL, ILF3, RAC1, NR1I2, MACC1, RABEP1, MEF2A, PER1, BCL10, IMPDH1, TBXT, XPA, PRKD1, PRDX3, NET1, NCOA3, GLI1, DPYD, ROS1, SMARCC1, ITGB1, SETDB1, TP73, MYO10, LAMC2, IL4, ERBB3, PTGER4, FGFR1, NEO1, ELF5, CRKL, PLAUR, IL12A, MAP2K1, ARID4B, MAP3K10, TRAF4, IFNGR1, CASP3, UBE2I, SETD2, RUNX3, CENPF, PATZ1, CDKN2C, AXL, BMPR1A, TFAP2A, ANK3, TRAF7, ATG5, SNX6, MBD2, TNFSF10, NCOR2, TICAM2, RAB1B, ANXA1, TRAK1, SMURF1, HSPA8, SOX4, SMAD4, CHEK1, KCNH1, ALOX5, NR3C1, BCL6, PTK2, HOXC13, PTX3, HDAC8, NDST1, LRIG1, PGR, NDRG2, FBXO31, TGFBR2, DLC1, IGFBP5, CAPNS1, FLOT1, RPS6KB1, PDCD4, SPRY1, TRIM8, DNMT3A, YES1, TBPL1, TICAM1, CASR, PTPN11, FASLG, EHD2, HDAC4, ITGA11, WNT7A, RTN4, WNT3A, SPRED1, SPP1, PRKAB1, WNT10A, ABCC2, MAP3K8, SAPCD2, AKT1, IGF2, TGFB2, CKAP5, SPRED2, CCN2, SPRY2, IRF1, CXCR2, EGLN1, P2RX5, BCL2L11, HOXB5, TIMP2, CYP2J2, CTCF, SYT1, ARL2, RPTOR, PDGFRA, TNF, PRKCZ, RORC, GCM1, IGF2BP3, SNAI1, ARID1A, MYB, AKT3, BRCA1, TRAF2, CCNT1, DOCK4, SRGAP2, HPSE, CDK6, TP53, IL18, CDK16, IGF1R, SGPL1, SMAD3, FOXQ1, HDAC2, CXCR4, CEP41, BMP2, NANOG, STMN1, PAK1, PDE4B, CDC7, RUNX1, APOE, ERBB2, PBX3, SMAD2, CCND1, YY1, HTR2C, ICAM1, IL25, PTGS2, S1PR1, IGF1, RAB27A, CXCL5, COPS8, BID, BNIP3, SLC26A3, FZD6, GNAI2, ZNRF3, HDAC9, AKT2, ROBO1, DACT3, TSPAN14, CACNB3, CPEB4, PPM1D, MMP3, APOA5, IDH1, PRKCD, EZH2, COL4A1, WNT1, S100A9, NTRK2, TP53BP2, DICER1, VAMP2, TOPORS, FGFR3, MTPN, GMNN, FBN1, RGS2, TAP1, SH3GL2, HRAS, CEMIP, JARID2, STAT5B, RAB13, DAPK3, RARB, POU4F2, ATG7, RAB5B, PPP1R10, SFPQ, RAF1, GAPDH, RICTOR, TOMM20, PDCD10, SIRT2, CPT1A, KDM6B, CCNT2, SERPINB9, SDC4, RHOA, KRAS, CREB1, GRB2, WT1, SP1, HNF4A, DUSP2, HLA-G, PSME3, UCP2, FASN, SOCS3, SIVA1, MLH1, EIF3J, PA2G4, RPS6KA4, AURKB, SOX9, MEOX2, PPARG, MRE11, ATG4B, SLC7A5, LIF, NCOR1, MYLIP, TP63, CCL5, PICALM, FOXF2, PCBP2, CCR1, BNIP3L, EDN1, PIK3C2A, HAS2, HMGB1, ANGPTL1, PKN2, TLR7, SPI1, MMP24, SAMHD1, SNCG, DUSP1, EP300, RASSF1, JUN, LPL, HOXA5, TBXA2R, MCM8, MECOM, FGFR2, SRC, RIN2, GRIA2, ATM, TIAM1, CASP8, LEF1, PLAU, SRSF1, G6PC1, NSD3, PODXL, S100A8, S100B, ADAM10, UQCRFS1, RASSF5, PIK3CG, HOXA7, ILF2, CDK2, YAP1, NOD2, TBC1D14, IRAK1, MAPK8, RAD23B, JUND, AXIN2, XRCC2, SFRP2, NTF3, CTNNB1, PXDN, PTPRO, PIK3R3, RRAS2, TAB2, KDM3A, TLR3, EGFR, FZD5, DTL, PRKACB, DNM1L, FBXO8, CDK1, RAD50, CXCL12, GATA6, MTA1, APOC3, SOX7, LAMP1, RELA, FGF8, CCNE1, PTPN2, HNRNPU, PTPN14, SAP30L, LEFTY1, SLC11A2, CD274, TOB2, CYP2C19, MECP2, MAP3K7, RFX6, CDC42, PRDX1, ULBP2, LLGL1, FGB, BMP6, JAK2, WNT4, MYC, ITIH5, ITPR1, IL6, PROX1, MDM4, FGA, IL11, CDKN1A, USP14, PRMT5, GATA3, FOXO1, DMD, TRIM32, PRKAR1A, PTCH1, FOXA1, ABL1, IGF2BP1, MCL1, PRKCE, KLF2, JUNB, NRAS, YBX1, VEGFA, LRP6, FADD, IL6R, ITGB8, ARID3A, IL1B, CIT, RAB15, YOD1, TBC1D9, SLCO1B1, VEGFC, ZEB1, PIK3C2B, TGFB3, ROCK1, NMI, SLC39A8, RHOB, RAB24, SGPP2, POU5F1, CYP19A1, INSIG1, DEDD, HSPA4, JAK1, ACLY, MAP3K5, RGS5, PTPN1, POMC, EPAS1, EEF2K, CTNND1, MASTL, VLDLR, CCNA2

Column: mmc5.xlsx-TotalGO-Unnamed_79
Caption: Multimedia component 5
Genes (578): RAC1, LIN28A, FHIT, MED13, CSF1, RXRA, HIPK1, ATF4, NRAS, GMNN, NR4A3, FBN1, FGF8, BMP7, TNK2, CROT, BSG, S100A8, VAV3, CD1C, PKD1, E2F1, RAP2A, AGO1, TREM2, HDAC4, SKI, IL17RB, MEF2C, TSG101, ITGA5, YOD1, GPNMB, SOD1, NOS3, DOCK7, WNT7A, MAP3K14, LAMP1, THBS1, METTL3, LAMC2, MYH2, EIF4A2, HTR2C, MYB, CREB1, APP, TERF1, GRB10, PAK1, FGFR3, MYCN, IRF5, IL34, LRP6, HIF1A, NTRK3, KAT2B, NR4A2, NANOG, MLEC, IFNAR1, MT1M, PIAS1, PIKFYVE, MXD1, ETV1, TCF3, CCNT1, BNIP3, ADAR, CCL20, LIMK1, CACNB3, DKK1, PPARGC1A, LDLR, ACVR1C, GATA3, CXCR4, NSD3, SSX2IP, KLF11, PLAUR, RHOA, RHOC, SMAD4, GRSF1, STX1A, BCAR1, SMARCC1, SLC6A4, COL3A1, PBX1, PRDX1, RAB5B, HK2, TNFAIP3, AXL, SND1, SYNCRIP, YY1, CCL7, DERL1, DAPK3, JUND, PAK2, PDE4B, CDK1, PDGFB, JAK1, GATA6, PRDM1, PIK3CG, MAPK7, RAD50, SCARB1, DLL1, TNFRSF11A, SIX2, HDAC6, TRIM8, RAB12, STC2, ERBB2, APAF1, ERN1, ZFPM2, HOXA10, IL11, OXTR, SFRP2, TGFBR2, FOSL1, BNIP3L, MAPK14, NID1, NOD2, HIPK3, ACVR1, MAPK9, NOVA1, MBD2, PDCD10, SIAH1, GRB2, ITGA6, ITCH, MAP4K3, CPEB2, AKT1, LDHA, WNT3A, PLAG1, ID1, COMMD1, CCNB1, PDGFA, PRKCD, POMC, FGFR1, RUNX1, GRM7, GSTP1, IL4, ILK, CXCL10, MECOM, DDIT4, NRP2, AXIN2, CYP2C8, CDKN1B, FBXO31, TIMP2, NTRK2, BAP1, PTK2B, SH2B1, DUSP1, NMI, NR3C2, BMPR1B, PDGFC, PTGER4, MMP24, SDC1, ARHGEF19, FZD3, ACSL1, MMP14, CCR6, CAB39, TICAM2, PTEN, APOC3, IQGAP1, CCNA2, CTNNB1, RAPGEF2, TGFBI, CCR1, HMGCR, ARHGAP5, PPM1A, DNMT3B, MATR3, ISCU, BMAL1, SOX4, ENG, LIF, UBR5, POU5F1, COL5A1, TSPAN14, APC, LTF, SRCIN1, UHRF1, EIF2S1, PRKCE, CCDC88A, ACLY, KIDINS220, CDK2, MCL1, RDH10, SIRPA, SLC6A3, FKBP1B, PLAU, CEBPB, AR, MTSS1, IL1B, TAB2, HOXB7, S1PR1, NR1H3, TIAM1, CDC25A, TWIST1, BCL6, CDK6, ROBO1, SSRP1, MECP2, JAG1, GREM1, COL1A2, AMFR, FOXM1, NLRC5, MYC, TRAK1, RPTOR, AURKB, SNAI1, PHC2, TRIM32, PDIA3, CISH, ABL1, PDGFRA, KDM2B, SMARCA4, SKP2, FOXA1, RAB11FIP1, GPD1L, STAT1, SPP1, TP73, PDCD4, UBE2N, IRF7, GCM1, MAP3K1, TBC1D9, MTA2, GPR85, FOXP1, TNFSF13, VEGFA, PIK3CA, CASP3, RHOB, TRAF2, ATXN1, SHC1, FLOT1, KCNN4, PER1, PRKAB1, PRKAA1, CAMK2G, GAS1, PIK3C2A, HNRNPU, MALT1, SYK, SPAG9, IGF1R, ARIH2, DTL, ABCA1, CHUK, APOE, BRD7, PRKCZ, FCGR2B, SNX6, GADD45A, TOPORS, CCN2, BDNF, NASP, PPIF, EIF2S3, EPAS1, SRC, FGG, PPARA, HES1, UPF2, FBXW7, NCOA1, LRRC59, PCGF2, ITPR1, DEDD, MAP3K7, TBXT, CDKN2B, S100A9, CACNA1C, BCL2, CDK8, ATM, LPL, CDKN1A, WT1, JUN, IL10, CENPF, FGA, TRADD, NOTCH1, SOCS1, BTRC, CDH5, HNRNPA1, ARL2, CNR1, RB1, NR1I2, SMAD3, SMAD7, CAPNS1, IGFBP5, PAX6, RAF1, NR3C1, FADD, ACKR3, IGF1, DLL4, GLI3, WNT1, E2F3, BCL10, JAK2, ATG4D, SRSF1, BRAP, IL12A, ITGB3, HBP1, CSF1R, RAB13, CHRM1, CDC42, MAP2K1, EDN1, MDM2, DOCK1, NET1, HNRNPD, G6PC1, MAPK3, ESRRA, NF1, GPC3, RELA, RARB, TCF7, HDAC8, PCK1, VHL, ELF4, LOX, CIT, IRS2, PADI2, KLK6, EPHA2, EGF, FOXF2, ALDH5A1, MYD88, IGF2BP1, GNA13, ITGB1, KPNA4, STAT6, AGO4, SRGAP2, PTPN14, PRKDC, ZEB2, PKD2, HECW2, PAX8, CCN1, TFPI, HDGF, PTCH1, NKX3-1, ARID4B, RET, ARPC5, SIRT2, SUZ12, SLC39A8, CCNF, PIK3CB, PGR, VAMP2, CPEB1, CD44, TLR4, CYP19A1, PDGFRB, MAP3K8, CBX4, TNFRSF10B, JAK3, RPS6KB1, AHR, RASGRP1, KMT5A, MTA1, PTGS2, LLGL1, BMP2, PEA15, TSPYL2, CD40, MMP9, EZH2, DNAJC27, NR1H4, KLF13, PLXNB1, PRKACB, CDK16, PAPPA, SLCO1B1, LEF1, ANO1, PAM, DICER1, DYRK1A, PHLPP1, RORC, ANGPTL4, BTG2, ANXA1, CPEB4, NOX4, WNK1, KLF2, HMGB1, TCF7L1, CCND1, CD226, ABCC2, SMO, SLC11A2, DAXX, AKT2, EGFR, APOB, ID2, TP63, NR2E1, GDNF, MAP3K5, FASLG, ACVR1B, CASP8, LEFTY1, TLR3, BRMS1, ROS1, VPS4B, ATG16L1, GJA1, DAB2, TP53, MTOR, LNX2, EYA1, ALK, SMAD2, RABEP1, E2F2, ARHGEF2, SETD2, PBX3, FOS, PTPN2, IRS1, QKI, SGPL1, HAS2, GFRA3, MAP3K10, RBBP4, NOTCH2, ZNRF3, VLDLR, SDHD, POU4F2, IFI27, CAV1, NAMPT, ADRB1, IL6, PXDN, TBPL1, PICALM, ARID1A, ZAP70, SPRY1, YWHAG, ROCK1, SOX9, SMAD1, HSPA8, HLA-G, CUL2, PTPN11, SLIT3, SPRED2, TJP1, HUWE1, SRSF11, G3BP2, BCL2L11, CDKN2A, CPD, COL4A1, TBK1, PITX1, CXCL12, TLR2, RAB27A, HMGB2, DMD, NAA10, GRIA2, NODAL, RBL2, DHFR, MET

Column: mmc5.xlsx-TotalGO-Unnamed_80
Caption: Multimedia component 5
Genes (580): PTEN, STAT6, ERN1, DUSP2, WT1, RABEP1, GATA3, RPIA, MXD1, DNMT1, TERF1, LGALS9, EGFR, TBXA2R, RAB24, CYP2C19, ANG, VAMP2, BTK, HMGB2, TNIP2, PTTG1, IL1B, PDGFRA, PDGFRB, FLOT1, NTRK2, HADHB, BCL6, PMEPA1, SFRP2, IGFBP2, SYK, ATG5, VEGFA, ZIC3, PTPN11, DKK1, BTG2, E2F3, SLIT3, IFNAR1, TYMS, GCM1, ACKR3, FOXC1, TLR2, COL1A1, PGR, GAPDH, RBL2, CSF1R, FOXO4, ZEB1, NCSTN, CCL20, WNT4, KAT2B, NEDD4L, NKX3-1, RCOR1, SHANK2, SOX2, HDGF, RAPGEF2, ID2, UBE2N, HMGA1, RECK, PIM1, BMPR1B, PTPRO, ITGB1, TNFAIP1, FAS, ECM1, AGO1, MAP3K8, DAPK2, PEBP1, SOX4, MMP9, ACTR2, MTHFR, SOCS3, TNFSF11, NOTCH2, DUSP10, RB1, NLRC5, IQGAP1, FLI1, MYB, OTUD7B, ULK1, CYP7B1, HMGB1, TWF1, UBQLN1, TNFSF10, AKT1, FGF2, CLCN3, RHOB, RHEB, MDM2, P2RX5, ABCC2, IKBKE, E2F5, ATG4D, EZH2, CDH2, CHRM1, NFATC3, SATB2, SMC1A, MTOR, IRS2, ATXN1, NF1, COMMD1, HDAC6, DLC1, CPEB2, SMAD2, MAP2K1, KRAS, PRKD1, AR, DDIT4, STAT1, EGR2, RDX, APC, CXCL8, ARL6IP5, PRKG1, COPS8, ABL1, CNR1, CCNA2, CLU, ILF2, CDK6, EIF2S3, YY1, PPARG, BMP6, KIT, IRS1, MEOX2, IL6, ESR1, PBX1, HIF1A, PRKCH, SMARCA4, GDF5, RELA, EED, XPA, CARM1, TIMP3, JUND, G6PC1, CYP8B1, GADD45A, BID, PRKCE, NOTCH1, DHX40, EYA1, LIF, ATF3, CTNND1, PRKAR1A, SEMA4D, PAX6, HNRNPK, LEFTY1, OSTF1, IRF1, POLR1H, HK2, NBN, PROX1, SHC1, LOXL2, MAP3K7, RASSF1, GRSF1, STAT3, GREM1, GCFC2, LRP6, SOD2, SPARC, SKP2, SRC, ITGA6, FOXF2, DNM1L, MAP4K4, HOXA5, INPP5A, BCL10, TRAF7, NOTCH3, AMOT, KDR, BSG, CEBPB, ITCH, NR3C1, CDK1, ARID1A, YWHAG, CEMIP, ATM, PRDX1, ERCC2, NPC1, CAPNS1, CPEB3, TNFRSF11A, CASP3, UQCRFS1, RAX, CDKN2C, GABARAPL1, POLD1, GLI3, ANLN, BCL2L1, RPTOR, WNT3A, ABCC1, NLK, PROP1, PTPN2, BMPR2, BCAR1, MAFB, SDC1, POU5F1, ARHGEF2, MAP3K5, GOLT1A, EIF2S1, EGLN1, TET3, NRAS, NCOA1, ATG12, GPC3, APOE, CDK4, DEFB4A, SMURF1, PRP4K, TP73, TTK, MAP3K10, VEGFC, NAA10, RAC1, TNFAIP3, CXCL10, AXL, IL10RA, EP300, MLH1, TRAF3, ULBP2, CD1C, CDC14A, TOPORS, LGR4, MMP14, TWIST1, GNAI3, FLOT2, KPNA4, RAB27A, APP, HSPA8, GNAI2, SLC6A4, MALT1, MTDH, MTA2, GAS1, MAD2L1, ADAMTS9, PIKFYVE, PDLIM5, HIPK3, JUN, XRCC5, PRDM1, LAMP1, FGA, S100B, JAK3, NR2E1, NR1I2, MYC, STK4, ADAR, MYL9, OXTR, SPRED1, GSK3B, P4HB, FOXO3, PTCH1, MAPK9, FOXA1, ACLY, MAPK14, APOB, PAK1, FOS, WNT7A, LRP1, RFX6, SMAD4, BNIP3, TBXT, CPEB4, ACVR1C, TNFSF12, KDM6B, LOX, CCND2, HDAC1, TRAF2, PDCD4, EPHA2, TF, COX18, PAX8, IRAK1, KLF6, LTF, COL1A2, ROCK1, SOD1, HMGCR, SAP30L, PIAS1, POR, MET, GSTP1, HNRNPU, NODAL, MYLK, CEP83, SIVA1, BBC3, ATF4, LAMTOR5, DCUN1D2, IGFBP5, MAGI2, SDC4, UBE2C, KDM2B, PRKAB1, COPS5, POU4F2, HRAS, KLB, PPM1A, HPSE, JCHAIN, CHEK1, CCNB1, JAK2, PRKACB, DAPK3, SMAD7, AMFR, CCN2, NEFL, RHOA, PPARGC1A, SMARCC1, CTCF, SIRT2, FBXO11, GNAI1, ROBO1, CD93, S1PR1, MEN1, BMF, XIAP, FOXM1, PRKDC, LIN7C, ETS1, TP63, ACTB, CDKN2B, ERBB3, CCL2, PAK2, MEF2C, TGFB3, HUWE1, ATP5F1B, ADAM10, PRKCD, L1CAM, DUSP1, S100A9, PDLIM7, TP53, PDE4B, SRF, TRAK1, BRCA1, PEA15, BCL2, PKD2, IL12A, CBL, ETV1, CDKN2A, PLAUR, BMP7, CSNK1A1, CARD11, UBA7, STAT5A, XRCC2, PPARA, CAV1, CDC42, ALCAM, TNF, IL11, BUB1, EIF4G1, TRAF6, TSHZ3, RAF1, SNAP25, RRAS, KDM2A, RAD50, RET, ITGB8, GPD1L, MLEC, CAMK2G, MBD2, HOXB8, VLDLR, ANK3, MSH2, SNAI2, TCF12, HOXA1, HOXA10, CYP2J2, TAF10, CCL7, GJA1, STC2, BRCA2, CCL5, FZD7, HSPA4, BMAL1, CUL5, PDGFB, PCNA, TIAM1, MMP3, PTPRD, IL18, MEIS1, PODXL, RUNX1, IFI27, EFNA3, ANXA1, ANXA2, CDH1, DAXX, EI24, CTBP1, PRKAA1, MYD88, MAPK3, MCM2, TRIM32, MAPK7, CBX4, TCF3, ICAM1, SAMHD1, TAP1, DOCK5, FOSL1, ILK, AGO4, TNK2, GLI1, TIMP2, RAB14, MCM8, FGF8, ZBTB4, ATG4C, SLC11A2, TICAM1, PKN2, CAB39, VHL, HDAC4, RAD21, RAB11FIP2, COL5A3, FOXP3, REL, CYLD, TGFB2, THBS1, JUNB, AGPAT2, MSC, COL5A2, JAK1, ID1, JAG1, PTPRF, MDM4, IKBKB, SPRY1, PICALM, TERT, MSH6, YES1, PTK2, ARNT, TBC1D14, TLR4, LDLR, SGPL1, CXCL12, INPP4B, SOCS6, IGF2, EDN1, FXN, TUSC2, TRIM71, SERPINE1, S100A8, TGFBR2, APAF1, CHUK, SYCP1, PIK3R1, RAB5A, CD44, DNMT3A, FADD, ITGA11, PRKCB, ADCY9, DLL4, CCNT1, IL17A, CTNNB1, SUFU

Column: mmc5.xlsx-TotalGO-Unnamed_81
Caption: Multimedia component 5
Genes (561): CDKN1B, LAMP1, STAT3, ATG4D, HSPA1B, FGFR1, SPAG9, DEFB1, TRADD, BACE1, ERBB3, MSH6, WNT3A, CDX2, MECOM, G6PC1, LOXL2, IDH1, PIK3C2A, AXL, EMSY, NCOR1, SOX9, VAV3, UBQLN1, SREBF1, TNFRSF10B, TLE4, DOCK7, CAV1, NASP, ABL2, RYR3, KDM3A, TFRC, RPS6KB1, CTHRC1, NTRK3, RNF43, AKT3, CAMK2D, TACC1, CHEK1, TBXA2R, DOCK3, SPRED2, BAX, HDAC6, STX1A, SLITRK1, JAZF1, PBX1, RASA1, CTCF, MEF2D, VLDLR, CARD11, ASF1B, LIF, ENG, JAK2, CAB39, ITGA9, FGF8, TRIM32, SFPQ, PLOD3, ARPC5, MITF, CDC25A, NTN4, VAMP2, RB1, SMAD7, CDK4, EPHA2, SOX2, ANG, PCBP2, GRB10, FOXO4, BECN1, SOD3, BSG, TFF1, SLC11A2, HOXC13, IGFBP2, PTTG1, PRKCE, FOXA1, UBE2C, SNAP25, WEE1, PRKACB, ARF4, IL12RB2, GSK3B, CHUK, FKBP1B, CYP7B1, WNT4, APAF1, NOTCH1, ZAP70, MTOR, RAB1B, DACT3, SRC, NPAT, YY1, MAGI2, VEZT, RELA, TGFB2, RHOC, HMGB1, NTRK2, IRF1, FOXP3, CASP3, HES1, DRD1, CCNT1, TNF, CHRM1, RAB18, CSF1, EGFR, IGFBP5, KLB, PIM3, TLR4, NR1H3, MAPK8, PURA, UBA7, FASN, TP63, ATXN1, CPEB3, ERBB2, GLI3, ATM, ETV1, SMAD3, CCNE1, CYP11B2, CDH1, ARHGAP12, IKBKE, SMAD2, BMP2, E2F3, MEN1, PTHLH, NFATC3, SGPL1, NARS1, BMPR2, PRDX6, ILK, VSNL1, EZH2, KDM5B, FURIN, LPL, FHIT, PAX6, RUNX1, CDK16, JPH2, MT-CO2, CXCR4, LAMTOR5, GATA6, DAXX, AHR, PER1, RFX6, AQP4, CTNNB1, PLK1, SLC31A1, POU4F2, REST, COL1A2, INTS6, PTK2, ROCK1, LGALS9, NMI, CPEB4, SLIT3, CCNA1, FAS, RPL11, MATR3, IL34, MAPK7, KDM2B, FZD6, ARL6IP5, MYL9, TICAM2, SRF, OSTF1, IGF2BP3, PCK1, NKD1, EIF4A1, MECP2, KIF26B, EEF2K, CXCL12, CEBPB, CCNT2, SOX7, RAB15, CLU, NOTCH3, HMGA2, TIMP2, CA2, TFPI, MAD2L1, EIF2S1, ABCC2, COL4A1, RAC1, TSG101, PTPN1, PALS1, CXCR2, EP300, ARL2, PRKDC, PGR, CD24, PLXNB1, TAP1, IRF5, GNAI1, PAK2, KDM6B, ITCH, GLUL, DND1, AKT1, MAP3K8, SDCBP, NRAS, BMP6, JAK3, ARFIP1, FLOT1, BNIP3L, GMNN, CCL1, ACTG1, E2F6, PLAUR, PCNA, CACNB3, ADAR, PPP1R10, TNFSF10, HIF1AN, DLC1, RAB5A, SNAI1, MYB, SPP1, MAP2K1, MACC1, HAS2, KIF1B, MEF2C, JADE1, BTG1, CDH5, IL1B, SIAH1, SUZ12, IRS2, HDAC8, MAPK14, HECW2, NANOG, DTL, S100A8, RORA, CADM1, MYCN, PLAG1, PRP4K, TGFB3, INPP5D, EIF3A, ADAM10, TGFBR1, ABL1, IL13, MTA1, PKIA, HOXB5, RHOA, MBD2, NCOR2, JUNB, CYP2C8, IFT88, PTPRO, KLF13, TERT, LIN28A, KCMF1, MLEC, PPARG, PTPN11, NOS3, CASP8, CYLD, HELLS, ANP32A, NOD2, BNIP3, CREG1, HBP1, TRIM68, CD8A, CLTC, SLC2A4, ERBB4, FBN1, MAPK9, GATA3, HRAS, SERPINB5, PRMT5, FZD5, RRAS, YOD1, FGG, ARPC3, GPNMB, TGFBR2, CTBP1, MAP3K7, SELE, CREB1, PLAU, EYA1, PPARGC1A, VIM, PIAS3, LRP6, DLL1, IL10, LDOC1, ID2, DLL4, EDN1, RAPGEF2, PPP2R5E, PADI2, CEP41, RPS6KA4, MAPK3, GNAI3, MCC, LEF1, NBN, IGF2, EHD2, PTK2B, PRKCH, S1PR1, TRAF2, SPHK1, LRRC59, FZD7, MEF2A, FOXF2, CDC14A, FMR1, KLF2, RAP2A, L1CAM, FBXO8, FCGR2B, CDC7, PRKCD, FOS, PAK1, CNR1, ATAD2, BRCA1, VEGFA, IRF7, MAP3K5, MDM2, EGLN3, PPP2R1B, PRDM1, PPIB, TRIM8, EPHA5, SOCS3, YAP1, FBXW7, NOTCH2, CEMIP2, LEFTY2, ACKR3, RDH10, TAB3, CCN2, CCNB1, SLC2A1, SIRT2, FGF7, AKT2, LATS2, FOXM1, APOE, MSH2, ADAM12, PIK3CG, GLI1, DUSP1, NEDD4L, FGF2, ATG9A, GADD45A, NODAL, PIK3CB, HDAC9, HNRNPU, BCL10, AXIN2, TIAM1, PSME3, TP73, ALOX5, LRP1, CBR4, ARHGEF2, EFNA3, NFYC, DNM1L, EIF2S3, RUNX2, KLK6, PIAS1, TLR7, UBR5, HIPK3, ZNF217, MRGPRF, BCL2L2, ACVR1, EGLN1, CD40, GATM, BMAL1, TP53, KDM2A, PIM1, MAP4K3, PTGER4, PDGFRB, RIN2, PIK3R1, STK11, TNFRSF12A, OLR1, BTRC, SLC6A3, ICAM1, ITGA5, CD44, GSTP1, BTK, BMPR1B, ATG7, IGF1, BCL9, CXCL8, FOXC1, CAMK2G, RET, DKK3, SOX5, MAP3K1, TNFAIP3, PIK3CA, TBXT, FGFR2, MEOX2, TLR2, USP14, POSTN, SP1, DR1, CDK2, KRAS, RBBP4, CPEB1, PROS1, BRAP, CCL5, NR2E1, WNT7A, GJA1, BCL2, DUSP2, SPRY2, APP, CDKN1A, SFRP2, RCOR1, WT1, IL4, FBXO11, EN2, PATZ1, CDKN2A, S100A9, ADCY6, MMP1, JMY, HDAC4, GCSAM, VCAN, SMARCC1, AURKB, PMEPA1, FOXN3, BUB1, SAMHD1, PDCD4, SRGAP2, IRAK1, SPRY4, RASSF1, MMP9, APC, YWHAG, PRKCZ, POU5F1, ACLY, KLK10, GDNF, ESR1, KIT, SIRPA, SMURF1, HDAC2, ITPR1, MLH1

Column: mmc5.xlsx-TotalGO-Unnamed_82
Caption: Multimedia component 5
Genes (565): CTNNBIP1, TRAK1, PRDM1, NDST1, BTRC, NOX4, KDR, SIRT2, CDC42, BUB1, FMR1, BMP7, DLC1, SMARCC1, TWIST1, SDC4, TNFAIP3, MYO10, H2AX, EP300, SSRP1, PDGFA, HDAC2, MTA2, ZFP36, ADAMTS9, PPP2R1B, ANXA1, CDKN1B, LOX, KLF15, JUN, TSHZ3, E2F3, SULT1A1, HSPG2, HMGCR, RAB13, TIAM1, MECP2, CD1C, TGFBR2, FGF8, APC, ERBIN, PTEN, JAK2, ARID3A, SPRY2, CHUK, RAF1, SETDB1, MAPK3, KIDINS220, RAC1, TAF5L, KLF11, FSCN1, KDM6B, SYK, TXNIP, PLXNB1, VAV3, BRD7, ABL1, INPP5J, CENPF, BCL7A, BMP2, SLC1A2, IRAK1, RAD50, PDE4B, ATM, FAF1, SIRT6, PKNOX1, SHC1, NEDD4L, CCNT1, PDGFB, COL1A1, NOTCH2, BRCA1, JAK1, S100A9, DLL4, RORC, PPARGC1A, PTPRF, TREM2, TNIP2, VEGFA, NOS3, BCL2L11, LRP1, BTG1, CBL, SOX4, COL1A2, ANXA2, TICAM2, CDH1, IL12A, MYC, BCL10, NR4A2, RHOB, WNT3A, MGMT, CYP2C19, FBXO31, PTK2, GREM1, KLF4, PRDX6, CDKN1A, PDIA3, CCL5, AXL, STK11, PSIP1, CCNT2, IGF2, ACTB, FAS, RGS2, FBXW7, ERBB3, THBS1, SRC, CXCL10, HNRNPU, YAP1, PEBP1, PTPN1, RASSF5, PKP4, TCF3, HECTD2, POU4F2, CXCL12, CEBPB, BCL9, REST, PGR, RTN4, LEF1, TRIM11, TNF, CYC1, SPAG9, SAMHD1, GPD1, NEFL, FOXC1, KLF2, HK2, MCM2, GLUL, EGFR, CASP8, EGLN1, ESR1, EGLN3, COL5A3, GATA6, HSPA8, KRT5, ILK, MAGI2, HLA-G, HOXB8, NOTCH1, MFN2, GRB2, BNIP3, FOXO4, MTDH, MAP3K8, PRKAA1, RPL11, PRKCD, HPSE, MECOM, IFNB1, ID1, MFAP4, GPC3, SMAD2, KRAS, ANGPTL4, HNRNPD, IGFBP5, CD40, RHOA, PIK3CB, EIF3A, COL3A1, PDCD4, RELA, CXCR4, S100B, ATF3, MYLIP, MEF2C, MAP4K3, PKD1, CCNG1, SMAD4, DNMT3A, FZD3, PRMT5, CSF1R, ISCU, HDAC4, METTL3, NPNT, BRCA2, NTRK3, BAX, HNRNPA1, MTHFR, NCOR1, E2F5, JARID2, IMPDH1, MUC1, ATG5, UPF2, CKB, NOTCH3, CCNE1, ERCC2, SIRPA, CASP3, BDNF, AKT1, NARS1, MTA1, HIF3A, CARD11, STOML2, SNAI1, SMAD5, FGF7, USP14, YY1, IKBKB, PITX1, BCL2, CDKN2B, ZFYVE9, PTPN2, TLR2, DICER1, DLL1, TP53, TERF1, STAT5A, IGFBP2, PDLIM7, TJP1, AHR, PLK1, MAP3K10, CCNE2, TNFSF10, IL17RB, POMC, PA2G4, PTCH1, L1CAM, DOCK1, CD44, NBN, AKT2, CLOCK, IGF2BP1, TRAPPC2, WEE1, ARPC5, CA2, POU5F1, ARID4B, TLR4, SYCP1, IRF7, TFPI, ATF6, MSH2, BECN1, WNT4, CDX2, RNF183, HIF1A, ATF4, BMP1, TNFSF13B, STAT5B, CEP41, OTUB1, RARB, RXRA, UBQLN1, SUZ12, ERBB4, G6PC1, SOD1, IDH1, PPM1A, TFEB, TICAM1, DAXX, YWHAG, FGFR3, PTK2B, NFATC3, APP, TCF12, ANG, EGF, NAA10, JAG1, BMP6, HRAS, IGF1, POLD1, GNAI3, RORA, CERS2, MAPK7, HOXB7, BTK, ITGB1, SDHD, UBE2N, PSMD9, HOXA1, NCAPG, NODAL, ETS2, FASN, SREBF1, FOXO3, IRF1, INTS6, PAK1, THRB, PAX8, HDAC6, PAM, RAB27A, PTTG1, LATS2, GPNMB, ABCC2, MEOX2, SETD2, OXTR, NRP2, BCL2L1, HOXA5, TUSC2, RB1, NFKB1, SRCIN1, STAT3, SLC11A2, CYLD, DMD, CDK2, PLAG1, TFAP2A, RPTOR, SOCS3, FXN, PIK3CA, GLI3, TRAF2, SPP1, SKI, GJA1, RAB14, GADD45A, EZH2, ACTG1, ID2, SMAD7, ANAPC16, AGPAT2, RBL2, PIK3C2A, SOCS2, DUSP10, PATZ1, ULK1, MAP3K5, MMP14, EEF2K, SLIT3, TCF7, TP53BP2, FGFR2, NFIA, SOX2, GRSF1, SLITRK1, TAB3, RAB10, HSPA1B, RBFOX2, POLE3, APOA5, NASP, BID, HES1, MSH3, VHL, IL33R, TET2, KAT2B, TNFAIP1, CDK1, AKT3, DTL, PROX1, GMNN, TBK1, CXCL8, NMI, IGFBP3, E2F1, ZIC3, AR, NTF3, ARL6IP5, MYD88, ITGB3, LIN7C, FOXA1, FADD, CADM1, ITGA6, EIF4A1, MDM2, ACVR1, IGF1R, PBX2, SRGAP2, LRIF1, SERPINE1, ERBB2, HSPA4, CCR6, TNFSF11, KPNA4, RHOC, PRKACB, DNM1L, RAB11FIP1, IL1B, NR4A3, RAB11FIP2, LGR4, NR3C1, RASA1, RAB18, BSG, LLGL1, CDK2AP1, CCNB1, PCK1, IL17A, PRKAB1, MSH6, ALOX5, STAT1, PIK3R1, PIK3CD, ADCY6, TAB2, RHO, BMPR1A, SNAP25, WNT7A, CDKN2A, CCL2, MPL, SMO, CDKN2C, RAD51, INPP5F, KIT, AXIN2, RASGRP1, PIKFYVE, CTNNB1, ARHGAP12, MYO1D, ROBO1, IRS1, CLTC, NR2E1, APOE, NTRK2, ENG, STX16, TFRC, CSF1, KCNH1, GLI1, MEN1, CARM1, ITGA9, AIP, KLF13, PPARG, WNT1, SRSF1, PICALM, BCAR1, LOXL2, SNCA, TMEM64, PIM1, BIRC5, HAS2, GNG13, CREB1, TGFB2, ADCY9, PMEPA1, HNF4A, PRKCZ, VAC14, PIAS1, MAGEA3, ITCH, JUND, GAPDH, SFRP2, CXCR2, MAP2K7, PAK2, AURKB, MBD2, SCARB1, CDK4, TP63, BMPR1B, SOCS4, PIK3CG, UGT2B17, LGALS9, FBN1, DOCK7, PPIF, ZEB1, SOX9, SMAD3, SFPQ, TRIM32, EIF2S1, IL6
